Paper: PMC13665327
Source: Rummagene, which extracts columns of genes from supplementary tables. Genes are given as human symbols even where the study used another organism, and not in the table's order.

Column: v1.xml-Table_6-Antibody
Genes (5): APC, CD19, ECD, PCSK5, PCSK7
